Gene lists read by software from the paper's tables and supplementary files (Rummagene). Names were converted to human gene symbols, whatever the organism studied; row order is not kept.

Genes (2245): AADAT, AARS1, AATF, ABAT, ABCA12, ABCB6, ABCC4, ABCD2, ABCE1, ABCG1, ABHD16A, ABHD17C, ABHD18, ABHD3, ABTB3, ACAA2, ACACA, ACAT1, ACAT2, ACBD5, ACBD7, ACD, ACOT13, ACSL1, ACSL3, ACSS2, ACTL6B, ACTN2, ACVRL1, ACYP1, ADA, ADAM11, ADAM15, ADAM19, ADAM28, ADAMTS1, ADAMTS4, ADAMTS7, ADAMTS9, ADAT2, ADCK2, ADCY1, ADCY3, ADCY6, ADCYAP1, ADD3, ADGRA2, ADGRA3, ADGRB3, ADGRG1, ADGRG2, ADHFE1, ADK, ADRA2C, ADSS2, AEN, AFF3, AGPAT4, AGTR1, AHCY, AHNAK, AHNAK2, AIF1L, AIMP2, AK5, AK9, AKAP13, AKAP9, ALCAM, ALDH18A1, ALDH1B1, ALDH1L2, ALDOC, ALKBH2, ALYREF, AMPD3, AMY1A, AMY2A, AMY2B, ANGPT2, ANK2, ANK3, ANKEF1, ANKH, ANKRD18B, ANKRD27, ANKRD44, ANKRD50, ANLN, ANO3, ANP32B, ANP32E, ANTXR2, ANXA11, AOX1, AP1G2, AP1S3, AP4S1, APC, APH1B, APLP2, APOLD1, APOO, APPBP2, AQP1, ARB2A, ARHGAP1, ARHGAP10, ARHGAP11A, ARHGAP11B, ARHGAP18, ARHGAP19, ARHGAP31, ARHGEF10, ARHGEF28, ARHGEF3, ARHGEF39, ARHGEF6, ARID1B, ARID3B, ARID4A, ARL2, ARL4D, ARL6, ARL6IP6, ARL9, ARMH1, ARPC1B, ARRDC4, ARSA, ARSK, AS3MT, ASB13, ASCL1, ASF1B, ASIC1, ASPH, ASPM, ASPN, ASS1, ASTN2, ATAD2, ATAD5, ATCAY, ATG4A, ATG4C, ATG9B, ATL3, ATOSA, ATP1A1, ATP23, ATP6AP1, ATP6V0A1, ATRNL1, ATRX, ATXN7L1, AUNIP, AURKA, AURKB, B3GALNT1, B3GALT1, B3GALT2, B3GAT1, B3GNT5, B4GALNT1, B4GALT1, BACC1, BAG2, BASP1, BATF3, BAZ2B, BBS1, BCAS3, BCL11A, BCL2L1, BCL6, BCL9L, BCLAF3, BCS1L, BDNF, BEND4, BEND5, BGN, BHLHE40, BICC1, BICD1, BIRC2, BIRC3, BIRC5, BLM, BLOC1S5, BMAL1, BNC2, BOC, BOLA3, BORA, BPY2, BRCA1, BRCA2, BRD10, BRI3BP, BRINP3, BRIP1, BRIX1, BRSK2, BRWD3, BSDC1, BTBD3, BTG1, BTG2, BTG3, BUB1, BUB1B, BUB3, C11orf24, C12orf75, C14orf132, C15orf61, C18orf54, C1QBP, C1S, C21orf58, C3orf52, C3orf70, C4orf46, C5, C5orf34, C9orf40, CA10, CAB39L, CABYR, CACNA1D, CACNA2D3, CACNB2, CACYBP, CAD, CADM2, CADPS, CALCOCO1, CALCRL, CALD1, CALHM2, CALML4, CAMK1D, CAMKMT, CAMKV, CAPN2, CAPN6, CARHSP1, CARM1, CASP8AP2, CASP9, CASTOR2, CBFA2T2, CBLN2, CBR4, CBS, CBX4, CC2D2A, CCDC102B, CCDC138, CCDC15, CCDC150, CCDC177, CCDC18, CCDC33, CCDC34, CCDC74A, CCDC77, CCDC91, CCNA2, CCNB1, CCNB2, CCND3, CCNE1, CCNE2, CCNF, CCNG1, CCNL2, CCNY, CCT4, CCT5, CD200, CD302, CD55, CD58, CD9, CDC14B, CDC20, CDC25A, CDC25C, CDC42EP4, CDC45, CDC6, CDC7, CDCA2, CDCA3, CDCA4, CDCA5, CDCA7, CDCA7L, CDCA8, CDH10, CDH11, CDH12, CDH24, CDK18, CDK2, CDK5RAP2, CDKL1, CDKL4, CDKN2C, CDKN3, CDR2, CDT1, CELF3, CELF4, CENPA, CENPE, CENPF, CENPH, CENPI, CENPK, CENPM, CENPN, CENPO, CENPP, CENPQ, CENPU, CENPW, CEP126, CEP128, CEP15, CEP152, CEP55, CEP57L1, CEP70, CEP72, CEP78, CEP83, CEP85, CFAP20DC, CFAP61, CFAP97, CHAF1A, CHAF1B, CHCHD6, CHD1L, CHD2, CHD3, CHD6, CHEK1, CHEK2, CHGA, CHGB, CHM, CHML, CHODL, CHPT1, CHRAC1, CHRFAM7A, CHRM3, CHRNA5, CHRNA7, CHST11, CHST15, CHST6, CHTF18, CIP2A, CIRBP, CIT, CKAP2, CKAP2L, CKAP5, CKS1B, CKS2, CLASP2, CLCC1, CLCN4, CLCN5, CLEC4A, CLHC1, CLIC1, CLIP3, CLK1, CLMN, CLN6, CLSPN, CLSTN2, CLU, CLVS1, CLYBL, CMBL, CMC2, CMKLR1, CMKLR2, CMSS1, CMTM7, CNGB1, CNKSR2, CNKSR3, CNNM1, CNTN4, CNTN5, CNTN6, CNTNAP2, CNTNAP5, CNTRL, COBLL1, COCH, COLGALT1, COLGALT2, COQ3, COQ6, CORO1A, CORO1C, CORO2A, COX7B, CPA4, CPAP, CPEB2, CPEB3, CPED1, CPNE7, CPT1A, CPT1B, CRABP2, CRB1, CREB5, CREBBP, CREBRF, CRTAP, CRTC1, CRY1, CRYBG3, CRYL1, CRYZ, CSE1L, CSPG4, CTDSPL2, CTH, CTNNAL1, CTPS1, CTSC, CTSH, CTSK, CTSL, CTSV, CUBN, CUTC, CUX2, CXXC4, CYB5A, CYCS, CYLD, CYP19A1, CYP2D7, CYP3A5, CYTH2, CYTH3, DACH1, DAPK1, DARS2, DBF4, DBF4B, DBI, DCAF4, DCAF5, DCBLD1, DCHS1, DCK, DCLK2, DCLK3, DCLRE1A, DCLRE1B, DCN, DCTPP1, DCXR, DDAH1, DDB2, DDC, DDIAS, DDT, DDX11, DDX21, DDX31, DDX39A, DDX47, DEK, DEPDC1, DEPDC1B, DEPDC4, DEPDC7, DEPTOR, DERA, DGKB, DGKI, DHCR24, DHCR7, DHFR, DHFR2, DHRS11, DHTKD1, DIAPH1, DIAPH3, DIMT1, DIPK2A, DIS3L, DKC1, DKK1, DLAT, DLG2, DLGAP5, DLK1, DLL1, DLL3, DLX5, DLX6, DMD, DMXL2, DNA2, DNAAF5, DNAAF9, DNAJB9, DNAJC21, DNAJC5G, DNAJC9, DNMT1, DNPEP, DNTTIP2, DOC2B, DOK6, DONSON, DOP1A, DPP6, DPYD, DRC8, DRD2, DSCC1, DSN1, DTL, DTX1, DTX3, DTYMK, DUSP10, DUSP16, DUSP26, DUSP4, DUT, DYM, DYNC1I1, DYNC2I2, DYNLT1, DYRK1B, DZIP1L, DZIP3, E2F1, E2F2, E2F3, E2F7, E2F8, EAF2, EBF1, EBNA1BP2, ECE1, ECT2, EDIL3, EDNRA, EEF1E1, EEF2K, EEIG2, EFCAB10, EFCAB11, EFHC1, EFNA3, EFNB2, EGLN3, EGR1, EIF2B3, EIF2S1, EIF2S2, ELAPOR1, ELAVL4, ELF1, ELK3, ELOVL1, ELOVL5, EME1, EMG1, EMP2, ENDOG, ENO1, ENPP2, ENTPD5, ENTR1, EOGT, EPC1, EPHA7, EPHB3, EPHB4, EPHX2, EPN2, ERBB4, ERCC6L, ERCC6L2, ERI1, ERLIN1, ERMAP, ERMP1, ERO1A, ERV3-1, ESCO2, ESPL1, ESYT1, ETS2, ETV1, EVA1C, EXO1, EXOSC2, EXOSC8, EXOSC9, EYA1, EYA4, EYS, EZH2, FAAP24, FAIM2, FAM107B, FAM111B, FAM114A1, FAM117B, FAM124A, FAM13B, FAM161A, FAM20C, FAM216A, FAM217B, FAM229B, FAM3C, FAM89A, FANCA, FANCB, FANCD2, FANCE, FANCG, FANCI, FANCL, FANCM, FARP1, FASN, FASTKD4, FAT1, FAT3, FAT4, FBL, FBLN1, FBN1, FBXL20, FBXO17, FBXO25, FBXO34, FBXO36, FBXO4, FBXO43, FBXO5, FDFT1, FEN1, FGF11, FGF14, FGF18, FH, FHIP1A, FHOD1, FIG4, FIGN, FIGNL1, FIGNL2, FIRRM, FJX1, FKBP4, FKBP5, FKBP9, FLNB, FLNC, FN3KRP, FNBP1L, FNDC5, FOCAD, FOLR1, FOS, FOXM1, FOXN4, FOXO3B, FOXO4, FREM1, FRMD4B, FRZB, FSTL4, FSTL5, FURIN, FXN, FZD7, G2E3, GAB1, GAB2, GABARAPL1, GABRA1, GABRA4, GABRB1, GABRB2, GABRG2, GABRG3, GABRQ, GAL, GALM, GALNT14, GALR1, GAP43, GARIN1A, GAS2L3, GAS6, GATA2, GATA6, GATM, GCA, GDAP1, GDAP1L1, GDF11, GEM, GEMIN5, GEN1, GFPT2, GFRA2, GFRA3, GGA2, GGCT, GGH, GINS1, GINS2, GINS3, GINS4, GJC1, GK, GK3, GLB1L2, GLCCI1, GLDN, GLG1, GLI2, GLIPR2, GLO1, GLRX, GLUD1, GLYATL2, GMNN, GMPS, GNAO1, GNB4, GNG11, GNG12, GNG2, GNG3, GNL3, GNPNAT1, GOLGA5, GOLIM4, GOT1, GPAM, GPATCH2, GPC6, GPER1, GPI, GPM6B, GPN3, GPR146, GPR156, GPR158, GPR162, GPR173, GPR180, GPR19, GPR22, GPR37, GPR63, GPR68, GPRASP1, GPRC5B, GPSM2, GRAMD1B, GRIA4, GRID2, GRIK2, GRIK3, GRIK5, GRINA, GRIP1, GRK3, GRK5, GRPEL1, GSR, GSTA4, GSTM4, GSTO1, GTF2IRD2, GTF2IRD2B, GTF3A, GTSE1, GUCY1B1, GXYLT1, GYG1, H1-0, H1-3, H1-4, H1-5, H2AC11, H2AC13, H2AC14, H2AC16, H2AC17, H2AC18, H2AC21, H2AC4, H2AC6, H2AX, H2AZ1, H2BC11, H2BC13, H2BC14, H2BC15, H2BC17, H2BC3, H2BC9, H3C1, H3C11, H3C12, H3C13, H3C15, H3C2, H3C4, H3C6, H3C7, H3C8, H4C1, H4C11, H4C13, H4C2, H4C3, H4C4, H4C8, HADH, HASPIN, HAT1, HAUS1, HAUS2, HAUS4, HAUS6, HAUS8, HBP1, HCFC2, HCN1, HDAC9, HDDC3, HDHD2, HDLBP, HECTD2, HECTD4, HEG1, HELLS, HEXB, HJURP, HLTF, HMGB2, HMGCR, HMGCS1, HMGXB4, HMMR, HMX2, HMX3, HOMER1, HOOK1, HOXC10, HOXC11, HOXC8, HOXD10, HOXD13, HOXD3, HOXD8, HOXD9, HPRT1, HRK, HROB, HS6ST1, HS6ST2, HSD11B2, HSD17B13, HSD17B6, HSPA14, HSPD1, HSPE1, HSPG2, HTR1E, HTR6, HUNK, HYCC2, IARS1, ICA1, ID3, IDE, IDH1, IDH2, IDI1, IDUA, IFT25, IFT54, IFT57, IGFBP3, IGFBP4, IGFBP5, IGLON5, IGSF9B, IKBIP, IL12A, IL13RA2, IL6ST, IMPA2, IMPDH2, IMPG2, INCENP, ING4, INSIG1, IPO11, IPO5, IQCB1, IQCN, IQGAP3, IRS1, IRX3, ISL1, ISLR2, ISOC1, ISYNA1, ITGA2, ITGA4, ITGA8, ITGA9, ITGB3BP, ITGB8, ITPR2, ITPRID2, ITPRIPL1, ITSN1, JAG1, JAG2, JAKMIP1, JMY, JPH1, KALRN, KANK2, KANSL1L, KAT2B, KAT6B, KATNA1, KCNAB1, KCNAB3, KCND1, KCND2, KCNG1, KCNG3, KCNH1, KCNH4, KCNH8, KCNIP4, KCNJ13, KCNJ2, KCNJ8, KCNT2, KCTD12, KCTD16, KDELR3, KDM3A, KDM4A, KDM5B, KDM6B, KDM8, KIAA0319L, KIAA0586, KIAA0825, KIAA1549, KICS2, KIDINS220, KIF11, KIF14, KIF15, KIF16B, KIF18A, KIF18B, KIF1B, KIF20A, KIF20B, KIF22, KIF23, KIF24, KIF26B, KIF2C, KIF3C, KIF4A, KIF4B, KIF5A, KIFAP3, KIFC1, KIZ, KLF7, KLHL24, KLHL28, KLHL7, KLRC2, KMT5A, KMT5B, KNL1, KNOP1, KNSTRN, KNTC1, KPNA2, KREMEN1, KSR1, L1CAM, L2HGDH, L3MBTL3, LAMB1, LAMC1, LANCL2, LARP1B, LAYN, LBH, LBR, LCN1, LDB2, LDLR, LDOC1, LGR5, LHX9, LIG1, LIMS1, LIN7A, LIN9, LMAN1, LMBR1L, LMBRD2, LMNA, LMNB1, LMNB2, LMO3, LONP1, LONRF1, LONRF2, LOX, LPAR3, LPCAT1, LRGUK, LRP1B, LRP4, LRP8, LRR1, LRRC17, LRRC34, LRRC4, LRRC4C, LRRC59, LRRC8C, LRRFIP1, LRRN3, LRRTM2, LRRTM3, LRRTM4, LSAMP, LSM2, LSM3, LSM5, LURAP1L, LUZP2, LYAR, LYST, MAB21L2, MAD2L1, MAD2L2, MAFG, MAGED2, MAGI2, MAK16, MAML3, MAN2A1, MAP1B, MAP3K1, MAP3K12, MAP3K20, MAP3K5, MAP6, MAPK10, MAPK8, MAPRE2, MAPRE3, MARCHF11, MARCHF3, MARCHF4, MAST4, MASTL, MATCAP1, MBD5, MBNL2, MBTD1, MC4R, MCCC1, MCF2L2, MCM10, MCM2, MCM3, MCM4, MCM5, MCM6, MCM8, MCM9, MCMBP, MCUR1, MDGA1, MDH2, MDK, ME1, ME2, MED12L, MEIOB, MELK, METTL25, MFAP3L, MFSD1, MFSD2A, MGAT4C, MGME1, MGST1, MICAL1, MICU3, MIDN, MINDY1, MINDY3, MINDY4, MIOS, MIPEP, MIS18A, MIS18BP1, MKI67, MLKL, MLLT3, MMAB, MMP15, MMP16, MMS22L, MND1, MNS1, MOGAT1, MORC3, MORC4, MOSPD1, MOV10, MPDZ, MRAP2, MRE11, MRM1, MROH8, MRPL18, MRPL4, MRTO4, MSH2, MSH4, MSH5, MSH6, MSI1, MSI2, MSMO1, MSN, MSS51, MTBP, MTFR1, MTFR2, MTHFD1, MTHFD1L, MTHFD2, MTMR3, MTMR7, MTR, MTSS1, MTX2, MUSK, MVD, MXD1, MYB, MYBBP1A, MYBL1, MYBL2, MYH10, MYO1H, MYRIP, MYT1, N4BP2, NAA15, NAA50, NAAA, NAALAD2, NAF1, NAGK, NAMPT, NANOS1, NANS, NAP1L3, NARS2, NASP, NAT1, NAT10, NAV2, NBEA, NBR1, NCAM2, NCAPD2, NCAPD3, NCAPG, NCAPG2, NCAPH, NCDN, NCOA1, NCR3LG1, NDC1, NDC80, NDE1, NDFIP1, NDRG1, NDRG4, NDUFA2, NDUFAF4, NECAP1, NECTIN3, NEDD1, NEDD4, NEFL, NEFM, NEIL3, NEK2, NELL1, NELL2, NEMP1, NEMP2, NET1, NFASC, NFAT5, NFIL3, NFKB1, NFS1, NHSL2, NIBAN2, NID2, NIN, NIPSNAP3A, NIPSNAP3B, NKAIN1, NLK, NMD3, NMT2, NMU, NOC3L, NOCT, NOD1, NOL4L, NOLC1, NOP16, NOVA1, NPC2, NPM3, NPPA, NPR1, NPTXR, NPY, NPY2R, NR2C2AP, NR2F1, NRARP, NRCAM, NRG1, NRIP1, NRM, NRP1, NRP2, NRSN1, NRXN1, NSDHL, NSF, NSMCE4A, NSUN3, NT5DC3, NT5M, NTAN1, NTAQ1, NTN3, NTNG1, NUCB2, NUCLEOLIN, NUDCD1, NUDCD2, NUDT4, NUF2, NUFIP1, NUP107, NUP153, NUP155, NUP205, NUP210, NUP35, NUP37, NUP85, NUSAP1, NYAP2, OAS3, OBI1, OCA2, ODC1, ODF2, ODF2L, OGFOD1, OIP5, OLFM3, OLFML2B, OPN3, OPTN, OR51E1, OR5P2, OR5P3, ORC1, ORC4, ORC6, OSBPL3, OSBPL6, OTUD7A, OTULIN, OTULINL, OVCH2, OXCT1, OXGR1, P2RX5, P4HA1, PA2G4, PACS1, PAH, PAICS, PAK1, PAK1IP1, PAK3, PALD1, PALMD, PAPPA, PAPSS2, PAQR8, PARD3, PARD3B, PARD6G, PARM1, PARP12, PARP4, PARP6, PARPBP, PASK, PATJ, PAXIP1, PBK, PBLD, PC, PCBP3, PCDH10, PCDH15, PCDH17, PCDH9, PCDHAC1, PCDHB10, PCDHB11, PCDHB12, PCDHB13, PCDHB14, PCDHB15, PCDHB16, PCDHB2, PCDHB3, PCDHB4, PCDHB5, PCDHB6, PCDHB7, PCDHB9, PCGF6, PCLAF, PCMTD1, PCMTD2, PCNA, PCNX2, PCSK6, PCYT2, PDCD4, PDE10A, PDE2A, PDE7B, PDE8A, PDE8B, PDGFRA, PDGFRB, PDIA5, PDK1, PDLIM5, PDP2, PDSS1, PDZRN3, PEA15, PEG10, PELI1, PER3, PFAS, PFKP, PGAM5, PGM1, PGM2, PHF19, PHF21B, PHF7, PHF8, PHGDH, PHOX2B, PHTF2, PHYHIPL, PI4K2B, PICK1, PIF1, PIGA, PIGN, PIGW, PIK3AP1, PIK3CB, PIK3IP1, PIK3R1, PIK3R3, PIMREG, PINX1, PIPOX, PIR, PITX2, PJA2, PKD1L1, PKMYT1, PKN3, PKNOX1, PKP4, PLA2G3, PLAUR, PLCB1, PLCB3, PLCB4, PLCD4, PLCL1, PLCXD3, PLD1, PLEKHA6, PLEKHB1, PLEKHM3, PLGLB2, PLK1, PLK2, PLK4, PLOD1, PLOD3, PLPP1, PLPP4, PLPPR2, PLPPR4, PLS1, PLS3, PLTP, PLXDC2, PLXNA1, PLXNA2, PLXNA4, PLXNC1, PLXND1, PM20D1, PM20D2, PMAIP1, PMEL, PMFBP1, PMP22, PNPLA3, PNPT1, PNRC1, POC1A, POC1B, PODXL, POGLUT3, POLA1, POLA2, POLD1, POLD3, POLE, POLE2, POLH, POLQ, POLR1E, POLR2H, POLR3G, POLR3K, PON2, POP5, POP7, POPDC1, PPA1, PPARG, PPARGC1A, PPARGC1B, PPAT, PPEF1, PPIF, PPIH, PPIL6, PPM1E, PPM1L, PPP1R16B, PPP1R3B, PPP2R2B, PPP2R5B, PPP3CB, PPP3R1, PPRC1, PRC1, PRDM1, PRDM8, PRDX1, PRDX4, PRDX6, PRELID1, PRELID2, PRICKLE1, PRIM1, PRIM2, PRIMA1, PRKACB, PRKCA, PRKCH, PRKDC, PRKN, PROK2, PROM1, PROS1, PRPH, PRPS1, PRPS2, PRR11, PRR16, PRRG1, PRSS12, PSAT1, PSMC3IP, PSMG1, PSRC1, PTCH1, PTDSS1, PTEN, PTGR1, PTN, PTPDC1, PTPRG, PTPRK, PTPRN, PTTG1, PUM3, PUS7, PWP1, PWP2, PYCR1, PYGL, QSER1, QTRT2, RAB11B, RAB23, RAB27B, RAB29, RAB30, RAB31, RAB38, RAC3, RACGAP1, RAD18, RAD23A, RAD51, RAD51AP1, RAD51B, RAD51C, RAD54B, RAD54L, RAI14, RANBP1, RANBP17, RARB, RARG, RARRES1, RASA2, RASA3, RASEF, RASL11B, RASSF3, RBBP8, RBL1, RBM5, RBMS3, RBPMS, RCC1, RCCD1, RCN3, RD3, RDM1, RDX, RECQL, REEP4, REEP6, RELN, RET, REV3L, REXO2, RFC1, RFC2, RFC3, RFC4, RFC5, RFLNB, RFWD3, RFX2, RGS10, RGS8, RHBDD1, RHBDL3, RHEBL1, RHNO1, RHOU, RIBC2, RIC3, RIDA, RIMBP2, RIMS3, RMDN2, RMDN3, RMI1, RMI2, RNASEH2A, RNASEH2B, RNF168, RNF175, RNF26, RNPC3, ROCK2, RORA, RPA1, RPA2, RPF2, RPH3A, RPL22L1, RPL39L, RPP40, RPS6KA2, RPS6KC1, RRAGB, RRAGD, RRAS, RRM1, RRM2, RRP12, RRP1B, RRS1, RSU1, RTKN2, RTL1, RTN4RL1, RUFY3, RUMY4, RUNDC3A, RUNX1T1, RUSC2, RUVBL1, RUVBL2, RYBP, RYR2, S100A10, S100A11, S1PR1, S1PR3, SACK1D, SACS, SAE1, SAMD11, SAMD5, SAMTOR, SASS6, SATB1, SCARA3, SCFD2, SCG2, SCG5, SCLY, SCML1, SCML2, SCN2A, SCN3A, SCN5A, SCN7A, SCN9A, SDC1, SDC4, SDCBP, SDHB, SECISBP2L, SELENBP1, SELENOI, SEMA3C, SEMA3D, SEMA3E, SEMA5A, SEMA6A, SENP7, SEPTIN10, SEPTIN3, SEPTIN6, SERBP1, SERINC1, SERINC3, SERP2, SERPINF1, SERTAD4, SESTD1, SEZ6, SEZ6L2, SF3A3, SFI1, SFMBT2, SFRP1, SFXN4, SGIP1, SGK1, SGO1, SGO2, SGPL1, SH3PXD2B, SH3RF1, SHC1, SHCBP1, SHD, SHISA3, SHLD2, SHMT1, SHROOM3, SIMC1, SIPA1L2, SIX3, SKA1, SKA3, SLBP, SLC10A4, SLC10A5, SLC12A6, SLC12A8, SLC16A1, SLC16A10, SLC16A6, SLC16A9, SLC17A8, SLC18A1, SLC18A2, SLC19A2, SLC1A5, SLC25A1, SLC25A10, SLC25A12, SLC25A15, SLC25A19, SLC25A30, SLC25A32, SLC25A33, SLC25A40, SLC26A7, SLC27A2, SLC27A6, SLC29A1, SLC29A2, SLC29A4, SLC31A1, SLC31A2, SLC35B4, SLC35D2, SLC35D3, SLC35F1, SLC35F2, SLC35G1, SLC37A4, SLC38A6, SLC39A10, SLC39A14, SLC39A8, SLC3A2, SLC41A2, SLC43A1, SLC43A3, SLC44A1, SLC44A3, SLC44A5, SLC47A1, SLC4A7, SLC4A8, SLC6A17, SLC6A2, SLC71A2, SLC7A1, SLC7A5, SLCO1A2, SLCO3A1, SLCO4A1, SLCO4C1, SLIT1, SLIT2, SLITRK1, SLITRK5, SLITRK6, SLK, SMAD3, SMARCD2, SMC1A, SMC2, SMC4, SMC6, SMCHD1, SMYD3, SMYD4, SNAI1, SNAP25, SNAPC1, SNRNP25, SNRNP48, SNRPA, SNRPB, SNRPD1, SNRPN, SNTB2, SNU13, SNX25, SOAT1, SOBP, SOD1, SORBS2, SORCS1, SORCS2, SORD, SOSTDC1, SOX2, SOX6, SP5, SPA17, SPAG16, SPAG5, SPATA17, SPATA20, SPATA6, SPC24, SPC25, SPDL1, SPIDR, SPIN3, SPINK5, SPOCK3, SPRY1, SPRY3, SPSB4, SPTAN1, SPTSSB, SQLE, SRD5A3, SRGAP2, SRM, SRPK1, SRRM4, SRSF12, SSB, SSRP1, SSTR2, ST3GAL4, ST6GAL1, ST6GALNAC5, ST8SIA2, ST8SIA3, ST8SIA4, STAC, STARD13, STAT2, STC1, STIL, STK17B, STK3, STOM, STOML2, STON2, STOX1, STRA6, STXBP5, SUCLG2, SULF2, SUPT16H, SUPT6H, SUV39H1, SUV39H2, SVBP, SVOP, SYBU, SYNE2, SYNJ1, SYNPO2, SYNPR, SYNRG, SYT11, SYT16, TACC3, TAF4B, TAF5, TAGLN2, TAGLN3, TAMALIN, TANC1, TARS1, TAS2R10, TAS2R13, TAS2R14, TAS2R50, TAS2R8, TAS2R9, TAX1BP1, TBC1D1, TBC1D19, TBC1D2B, TBC1D3, TBC1D31, TBC1D3B, TBC1D3C, TBC1D3D, TBC1D3G, TBC1D3H, TBCD, TBX2, TBXAS1, TCF19, TCF7L2, TCN2, TCP11L2, TDP1, TDRD1, TEAD4, TECTA, TENM4, TENT4A, TEX2, TEX30, TFAP2B, TFDP1, TFPI2, TFRC, TGFBR2, TGM2, TH, THBS3, THOC6, THSD7A, TICRR, TIFA, TIMELESS, TIMM21, TIMM50, TIMM8A, TIMM9, TIMP3, TIPIN, TJP2, TK1, TKT, TLE1, TLE2, TLE3, TLE4, TLE6, TM4SF4, TMA16, TMBIM1, TMBIM4, TMED5, TMEFF2, TMEM100, TMEM106C, TMEM109, TMEM116, TMEM119, TMEM130, TMEM167A, TMEM18, TMEM184B, TMEM229A, TMEM243, TMEM260, TMEM31, TMEM38B, TMEM41A, TMEM51, TMEM59, TMEM59L, TMEM63A, TMEM91, TMEM97, TMPO, TMPRSS7, TMSB10, TMSB15A, TMTC1, TNIK, TNKS, TNR, TNRC6B, TNS1, TOM1L1, TOM1L2, TOP1MT, TOP2A, TOPBP1, TOR3A, TOX2, TOX3, TP53BP1, TP53BP2, TP53INP1, TP53INP2, TPD52, TPTE2, TPX2, TRAF3, TRAF3IP2, TRAF6, TRAIP, TRAP1, TRAPPC6B, TRERF1, TRIB2, TRIM14, TRIM47, TRIM59, TRIM8, TRIM9, TRIP13, TROAP, TSHZ2, TSHZ3, TSPAN11, TSPAN12, TSPAN13, TSPAN15, TSPAN31, TSPO, TSPYL1, TSPYL2, TSR1, TTBK1, TTC27, TTC3, TTF2, TTK, TTLL12, TTLL4, TUBA1B, TUBB4B, TUBB6, TUBE1, TUBG1, TUBGCP4, TWIST1, TXN, TXNDC12, TYMS, TYRO3, TYRP1, UAP1, UBE2C, UBE2D1, UBE2E2, UBE2H, UBE2S, UBE2T, UBL3, UBR7, UBXN2B, UCHL5, UHRF1, UNC5A, UNC79, UNC80, UNG, UQCRH, URB2, USP1, USP13, USP2, USP20, USP25, USP27X, USP37, USP39, USP53, UTP15, UTP20, UXS1, VCAN, VEGFD, VEZT, VIM, VIP, VLDLR, VN1R1, VPS13C, VPS41, VRK1, VRK2, VSTM2A, VSTM2L, VSTM4, VWC2L, VWCE, WASHC3, WBP1, WDFY3, WDHD1, WDR3, WDR36, WDR43, WDR47, WDR62, WDR76, WEE1, WIPF1, WNK1, WRN, WSCD2, WT1, WWC1, WWC2, XCL1, XK, XKR5, XPO1, XPO4, XPOT, XRCC2, XRN1, XYLB, XYLT1, YARS1, YEATS4, YIPF4, YPEL1, YPEL2, YPEL3, YPEL5, YTHDC2, ZAR1, ZBTB20, ZBTB24, ZC3H12C, ZC3HAV1, ZC3HAV1L, ZDBF2, ZDHHC11, ZER1, ZFHX2, ZFHX4, ZFP2, ZFP3, ZFP36L1, ZFP36L2, ZFPM1, ZFPM2, ZFYVE1, ZGRF1, ZMAT1, ZMAT4, ZMYM5, ZNF10, ZNF117, ZNF134, ZNF136, ZNF177, ZNF181, ZNF211, ZNF223, ZNF226, ZNF229, ZNF254, ZNF280D, ZNF319, ZNF334, ZNF33A, ZNF33B, ZNF345, ZNF367, ZNF423, ZNF429, ZNF443, ZNF486, ZNF490, ZNF491, ZNF519, ZNF528, ZNF559, ZNF586, ZNF608, ZNF610, ZNF641, ZNF680, ZNF695, ZNF704, ZNF708, ZNF724, ZNF726, ZNF730, ZNF75A, ZNF772, ZNF776, ZNF780B, ZNF793, ZNF827, ZNF90, ZNRF3, ZSCAN16, ZSCAN26, ZSCAN30, ZSCAN9, ZSWIM4, ZSWIM8, ZWILCH, ZWINT, ZYG11A
Column: 1471-2164-14-830-S1.xlsx-Sheet1-Table_S1_HOXC9-responsive_genes
Caption: which express myc-tagged human HOXC9 and undergo neuronal differentiation in the absence of doxycycline [**1**]  Additional file 1: Table S1HOXC9-responsivel genes  Click here for file

Genes (930): AATF, ABAT, ABCA12, ABCB6, ABCC4, ABCD2, ABHD16A, ABHD17C, ABHD3, ABTB3, ACBD7, ACSL3, ACTN2, ADAM19, ADAMTS1, ADAMTS4, ADAMTS7, ADAMTS9, ADAT2, ADGRA2, ADGRA3, ADGRB3, ADHFE1, ADK, ADSS2, AFF3, AGPAT4, AK9, AKAP13, ALCAM, ALDH1L2, ANK2, ANK3, ANKEF1, ANKH, ANKRD44, ANKRD50, ANLN, ANO3, ANTXR2, AOX1, AP1G2, AP4S1, APOLD1, APPBP2, ARHGAP1, ARHGAP10, ARHGAP11A, ARHGAP11B, ARHGAP18, ARHGAP19, ARHGEF10, ARHGEF28, ARHGEF3, ARID3B, ARID4A, ARL6, ARRDC4, ARSK, ASCL1, ASF1B, ASPM, ASS1, ATAD5, ATCAY, ATG4A, ATG4C, ATOSA, ATRNL1, ATXN7L1, B3GALT2, BASP1, BAZ2B, BCAS3, BCL9L, BICC1, BIRC2, BIRC3, BLM, BLOC1S5, BNC2, BRD10, BRINP3, BRIP1, BRSK2, BRWD3, BTG1, BTG2, BUB1B, BUB3, C12orf75, C14orf132, C3orf52, C3orf70, CAB39L, CACNA1D, CACNA2D3, CACYBP, CADM2, CADPS, CALCRL, CAMKMT, CAPN2, CASP9, CBX4, CCDC102B, CCDC138, CCDC150, CCDC177, CCDC33, CCDC91, CCNB1, CCNB2, CCNG1, CD200, CDC45, CDCA3, CDCA8, CDH10, CDH11, CDH12, CDKL1, CDKL4, CELF3, CENPA, CENPF, CENPO, CENPP, CENPQ, CENPU, CEP126, CEP128, CEP152, CHAF1A, CHCHD6, CHD3, CHD6, CHEK2, CHGB, CHODL, CHPT1, CHRM3, CHRNA7, CHST15, CHST6, CIP2A, CIT, CKS2, CLASP2, CLMN, CLSTN2, CLVS1, CLYBL, CMBL, CMC2, CMKLR1, CMTM7, CNGB1, CNKSR3, CNTN4, CNTN5, CNTN6, CNTNAP2, CNTNAP5, CNTRL, COBLL1, COLGALT2, COQ3, CORO1A, CORO1C, CORO2A, CPEB3, CPED1, CRB1, CREB5, CRTAP, CRTC1, CRY1, CRYBG3, CRYL1, CSE1L, CTDSPL2, CTH, CTNNAL1, CTSC, CTSH, CUBN, CUX2, CXXC4, CYCS, CYTH3, DAPK1, DCAF5, DCBLD1, DCLK2, DCLK3, DCLRE1A, DCLRE1B, DCTPP1, DDAH1, DDC, DDIAS, DDX31, DDX39A, DEPTOR, DERA, DGKB, DGKI, DHFR, DHFR2, DIAPH3, DIS3L, DKK1, DLG2, DLL3, DLX5, DLX6, DNAAF5, DNAAF9, DOK6, DOP1A, DPP6, DPYD, DRC8, DRD2, DSN1, DTL, DTX1, DTX3, DUSP10, DUSP16, DUSP4, DYM, DYNLT1, DYRK1B, DZIP3, EBF1, ECT2, EDIL3, EEF2K, EEIG2, EFCAB11, EFHC1, EFNA3, EFNB2, EGLN3, EGR1, EIF2B3, EIF2S1, ELAPOR1, ELK3, ELOVL5, ENDOG, EOGT, EPC1, EPHA7, EPHB3, ERCC6L2, ERMP1, ERO1A, ESYT1, ETS2, EVA1C, EXO1, EXOSC2, EXOSC8, EYA4, EYS, FAIM2, FAM107B, FAM117B, FAM161A, FANCA, FANCG, FANCM, FARP1, FASTKD4, FAT3, FAT4, FBLN1, FBN1, FBXO34, FBXO36, FEN1, FGF14, FH, FHIP1A, FIG4, FIGN, FIRRM, FJX1, FKBP9, FNBP1L, FOCAD, FOS, FOXN4, FREM1, FRMD4B, FSTL4, G2E3, GAB2, GABRA4, GABRB1, GABRG3, GALM, GALNT14, GALR1, GAP43, GATA2, GATA6, GDF11, GEM, GFRA3, GGCT, GINS1, GINS4, GLB1L2, GLCCI1, GLDN, GLI2, GLO1, GLYATL2, GMNN, GMPS, GNG12, GNG2, GOLGA5, GOLIM4, GOT1, GPATCH2, GPC6, GPR158, GPR180, GPR19, GPR37, GPR68, GPSM2, GRAMD1B, GRID2, GRIK3, GRIK5, GRIP1, GRK3, GRK5, GRPEL1, GSTA4, GTF3A, GTSE1, H2AC13, H2AC14, H2AC17, H2AC4, H2AC6, H2BC15, H3C11, H3C12, H3C13, H3C2, H3C6, H3C7, H4C2, H4C3, H4C4, HBP1, HCFC2, HCN1, HDHD2, HECTD4, HEG1, HLTF, HMGCR, HMGCS1, HOMER1, HOXC10, HOXC11, HOXD3, HOXD8, HRK, HSPG2, HUNK, HYCC2, IARS1, IFT57, IGFBP4, IGFBP5, IGLON5, IGSF9B, IL6ST, IMPG2, IPO11, IQGAP3, IRS1, ISL1, ISLR2, ISOC1, ITGA4, ITGA8, ITGA9, ITGB8, ITPR2, JAG1, JPH1, KALRN, KANSL1L, KAT2B, KAT6B, KCNAB1, KCND2, KCNG1, KCNG3, KCNH8, KCNIP4, KCNJ2, KCNJ8, KCNT2, KCTD16, KDM3A, KDM5B, KDM6B, KDM8, KIAA0319L, KIAA0586, KIAA0825, KIDINS220, KIF15, KIF16B, KIF18A, KIF18B, KIF1B, KIF22, KIF24, KIF26B, KIF3C, KIFAP3, KLF7, KLHL24, KMT5A, KNTC1, KREMEN1, KSR1, LAMB1, LANCL2, LAYN, LBH, LBR, LCN1, LDB2, LDLR, LGR5, LHX9, LIMS1, LIN7A, LIN9, LMBR1L, LMNB1, LMO3, LONP1, LPCAT1, LRGUK, LRP1B, LRRC4, LRRC4C, LRRC8C, LRRFIP1, LRRTM2, LRRTM3, LSAMP, LURAP1L, LUZP2, LYST, MAB21L2, MAGI2, MAML3, MAN2A1, MAP1B, MAP3K12, MAP3K5, MAPK10, MAPK8, MAPRE2, MAPRE3, MARCHF11, MARCHF4, MAST4, MBD5, MBNL2, MBTD1, MC4R, MCF2L2, MCM3, MCM8, MCUR1, MDGA1, ME1, MELK, MGAT4C, MIDN, MINDY3, MINDY4, MIOS, MIPEP, MIS18BP1, MLLT3, MMS22L, MOGAT1, MORC3, MPDZ, MRPL18, MSH2, MSI2, MSS51, MTBP, MTFR2, MTHFD1, MTHFD1L, MTR, MTSS1, MYH10, MYRIP, MYT1, N4BP2, NAA50, NAALAD2, NARS2, NBEA, NCAM2, NCAPG2, NDC80, NDRG1, NDUFA2, NDUFAF4, NECTIN3, NEIL3, NELL1, NEMP1, NEMP2, NET1, NFIL3, NFS1, NHSL2, NIN, NIPSNAP3B, NLK, NMD3, NMU, NOC3L, NOD1, NOL4L, NOVA1, NPC2, NPTXR, NR2F1, NRCAM, NRIP1, NRP1, NRSN1, NSF, NSUN3, NT5DC3, NTN3, NUDCD1, NUP107, NUP153, NUP205, NUP35, NUP37, NYAP2, OCA2, OGFOD1, OIP5, OLFM3, OLFML2B, OSBPL3, OSBPL6, OVCH2, OXCT1, OXGR1, P4HA1, PA2G4, PACS1, PAK1, PALD1, PAPPA, PAQR8, PARD3, PARM1, PARP12, PATJ, PAXIP1, PBLD, PCDH17, PCNA, PCNX2, PCSK6, PDE7B, PDIA5, PDSS1, PDZRN3, PELI1, PFKP, PGM2, PHF21B, PHOX2B, PI4K2B, PIF1, PIK3AP1, PIK3R1, PIPOX, PITX2, PJA2, PKD1L1, PKNOX1, PLCB3, PLCB4, PLCD4, PLCXD3, PLEKHA6, PLEKHM3, PLOD1, PLOD3, PLPP4, PLXDC2, PLXNA1, PLXNA2, PLXNA4, PLXNC1, PM20D1, PMFBP1, POC1B, PODXL, POLA1, POLD3, POLE, POLH, POLQ, PPA1, PPARGC1A, PPEF1, PPM1E, PPM1L, PPP2R2B, PPP3CB, PPP3R1, PRDX6, PRELID2, PRICKLE1, PRIM2, PRIMA1, PRKACB, PRKCA, PRKCH, PRKN, PROS1, PRPH, PRR11, PRR16, PRSS12, PTN, PTPDC1, PTPRG, PUM3, PUS7, PWP1, QSER1, QTRT2, RAB11B, RAB27B, RAB30, RAB31, RAD18, RANBP17, RARB, RARRES1, RASA2, RASA3, RASEF, RASL11B, RASSF3, RCN3, RELN, REV3L, RFWD3, RGS8, RHBDL3, RHEBL1, RHNO1, RHOU, RIBC2, RIMBP2, RIMS3, RMDN3, RMI1, RNF175, ROCK2, RPA1, RPF2, RPH3A, RPL22L1, RPS6KA2, RRAGD, RRAS, RSU1, RTKN2, RTN4RL1, RUVBL1, RUVBL2, RYR2, S100A10, S100A11, S1PR1, SACS, SAE1, SAMD11, SAMD5, SAMTOR, SATB1, SCFD2, SCG2, SCG5, SCN7A, SCN9A, SECISBP2L, SEMA3C, SEMA3D, SEMA3E, SEMA5A, SEMA6A, SERINC1, SERP2, SF3A3, SFMBT2, SGIP1, SGK1, SGPL1, SH3PXD2B, SH3RF1, SHD, SHROOM3, SIPA1L2, SIX3, SLC12A8, SLC16A9, SLC18A1, SLC18A2, SLC19A2, SLC25A30, SLC27A6, SLC31A1, SLC31A2, SLC35B4, SLC35F1, SLC39A10, SLC44A1, SLC47A1, SLC4A7, SLC6A17, SLC7A1, SLC7A5, SLCO3A1, SLCO4A1, SLCO4C1, SLIT1, SLIT2, SLITRK5, SLK, SMARCD2, SMYD3, SMYD4, SNAP25, SNAPC1, SNRPB, SNTB2, SNX25, SOBP, SORBS2, SORCS2, SORD, SOX2, SPAG16, SPATA17, SPATA6, SPC24, SPOCK3, SPSB4, SPTAN1, SRRM4, SSRP1, SSTR2, ST6GAL1, ST6GALNAC5, ST8SIA2, ST8SIA3, ST8SIA4, STAC, STARD13, STAT2, STC1, STK3, STOM, STON2, STRA6, STXBP5, SULF2, SVOP, TAF5, TAGLN2, TAMALIN, TARS1, TBC1D1, TBC1D19, TBCD, TBX2, TBXAS1, TCF7L2, TECTA, TENM4, TEX15, TEX2, TFAP2B, TFRC, TGFBR2, TGM2, THSD7A, TICRR, TIMP3, TLE1, TLE4, TLE6, TMBIM4, TMEFF2, TMEM116, TMEM130, TMEM18, TMEM184B, TMEM229A, TMEM260, TMEM51, TMPO, TMTC1, TNKS, TNR, TNRC6B, TNS1, TOM1L1, TOPBP1, TOX3, TPD52, TPX2, TRAP1, TRAPPC6B, TRERF1, TRIB2, TSHZ2, TSHZ3, TSPAN11, TSPAN12, TSPAN31, TTC27, TTC3, TUBB4B, TYRP1, UAP1, UBE2D1, UBE2E2, UBE2H, UBE2S, UCHL5, UNC5A, UNC79, UNC80, URB2, USP1, USP13, USP25, UXS1, VEZT, VPS41, VRK1, VSTM2A, VSTM2L, VSTM4, VWC2L, WASHC3, WDFY3, WDR36, WDR47, WDR62, WRN, WSCD2, WWC2, XPO4, XPOT, XYLT1, YIPF4, YPEL1, YPEL2, YTHDC2, ZBTB20, ZC3H12C, ZC3HAV1, ZDBF2, ZER1, ZFHX4, ZFPM1, ZFPM2, ZFYVE1, ZNF136, ZNF181, ZNF223, ZNF226, ZNF254, ZNF345, ZNF423, ZNF429, ZNF486, ZNF490, ZNF491, ZNF586, ZNF608, ZNF704, ZNF772, ZNF776, ZNF793, ZNF827, ZNRF3, ZSCAN16, ZSCAN26, ZSCAN9, ZSWIM4, ZSWIM8
Column: 1471-2164-14-830-S7.xls-Sheet-Unnamed_1
Caption: −1.5 fold, P <0.01. The analysis revealed that 954 genes or 40.3% of the 2,3**7**  Additional file 7: Table S6HOXC9-target genes  Click here for file

Paper: PMC3906982
